Source: Rummagene, which extracts columns of genes from supplementary tables. Genes are given as human symbols even where the study used another organism, and not in the table's order.

Genes (9): ATG10 ATG12 ATG13 ATG14 ATG16L1 ATG5 ATG7 BECN1 RB1CC1
Column: antioxidants-10-01736.nxml--Mammalian
Caption: been isolated, leading to the identification of many ATG homologs in mammals and plants (**Table 1**)  Identified ATGs genes in yeast, mammals, and plantsULK1, ULK2ATG13FIP200Not identifiedATG9A, ATG9BWIPI-1, 2, 3, 4BECN1ATG14ATG12ATG5ATG16L1ATG7ATG10MPA1LC3B/LC3BATG3/APG3ATG4A-D

Paper: PMC8615172
